Source: Rummagene, which extracts columns of genes from supplementary tables. Genes are given as human symbols even where the study used another organism, and not in the table's order.

Genes (66): ADAMTS1 ADAMTS5 APP ATP5PF BACE2 BACH1 BRWD1 BTG3 C21orf91 CBR1 CCT8 CFAP298 CHAF1B CLDN8 CRYZL1 CXADR CYYR1 DONSON DYRK1A ERG ETS2 GABPA GART GET1 HEMK2 HLCS HMGN1 HSPA13 HUNK IFNAR1 IFNAR2 IFNGR2 IL10RB ITSN1 JAM2 KCNE1 LTN1 MAP3K7CL MIS18A MORC3 MRAP MRPL39 MRPS6 NRIP1 PAXBP1 PIGP PRDM15 PSMG1 RCAN1 RIPK4 RIPPLY3 RWDD2B SCAF4 SH3BGR SMIM11 SOD1 SON SYNJ1 TCP10L TIAM1 TMEM50B TTC3 USP16 USP25 VPS26C ZBTB21
Column: 41586_2025_9593_MOESM1_ESM.xlsx-sgRNA-seqs-Target_Gene_Symbol; 41586_2025_9593_MOESM4_ESM.xlsx-All_Targets_Best_Guide-Unnamed_0; 41586_2025_9593_MOESM4_ESM.xlsx-All_Targets_All_Guides-Days_of_Differentiation

Paper: PMC12657217
